Paper: PMC12065789
Gene lists read by software from the paper's tables and supplementary files (Rummagene). Names were converted to human gene symbols, whatever the organism studied; row order is not kept.

Column: 41467_2025_59471_MOESM6_ESM.xlsx-Supp_Fig_10A-boxplots-DNA_name
Genes (5): ADRB2, NAT8, CALM3, OR1E1, OR2AG1
